Paper: PMC11234542
Source: Rummagene, which extracts columns of genes from supplementary tables. Genes are given as human symbols even where the study used another organism, and not in the table's order.

Column: 40104_2024_1053_MOESM2_ESM.xlsx-Table_S4-Unnamed_6
Genes (539): RGS22, RHOJ, ZNF684, TNNC1, DUSP28, HECTD2, MAGI1, ADRM1, ASB1, ATP2B1, MGAT1, NDUFS6, DOLPP1, RPS23, GRTP1, COPB1, ZNF454, APBB3, PCSK2, SLC6A11, IFT54, COMMD7, ZNF414, EPG5, SPTBN4, DIRAS1, NIT1, H2BC26, PSMA1, STX17, NFIC, FAM20B, SLC6A3, GH1, TANGO2, PSMB7, STK32A, RBMS3, OR2T6, UPP2, DLX1, ITIH1, ATP10A, CFAP100, CD109, LIPE, CACTIN, LOX, ITIH3, ESM1, HNRNPL, F10, CD14, CEP97, CPAMD8, PENK, RFT1, NUP188, OR2T27, SNX18, TTC28, RPS21, EYA1, CERKL, RSBN1, CRYBB2, CLEC1B, CCDC141, PDE3B, USF3, FILIP1, HMG20B, ATOH8, DCC, MFSD12, ARF1, GJC2, RNPEPL1, CAPN12, FRMD3, GATA5, ZNF672, GZMA, NDUFS5, LRRC8A, PRDM8, PBRM1, HACL1, POLR3B, MRPS12, CENPT, CAMKK2, CCBE1, OLFML2A, TATDN2, SLAMF6, CD79B, IER5L, TSNAXIP1, CAMK1, KYNU, EEPD1, SSTR1, PAM, REPS1, PEDS1, HRH1, EAF1, PRKDC, S1PR4, OR13C3, OSBPL2, SHKBP1, CCDC188, TMEM266, ZFP2, COL2A1, TIMP4, PSMB11, GIPC3, STRN3, DNER, DBH, ARVCF, MTMR14, SLC24A2, DCUN1D2, CCER2, ABCA1, SDR16C5, ALKBH2, HTR4, COCH, NXPE3, PCID2, ALX4, ZNF516, ADARB1, UBE2V1, C1orf35, NR5A1, BAP1, RASGRF2, CYBRD1, RBBP8NL, EXO5, OPCML, VWA2, PLAG1, RNF125, SMC2, BHLHA15, PRTG, VAMP8, IRX4, NFYC, NOD1, ZFP69B, ZFP62, TRMT2A, EIF4EBP3, NECTIN4, GRM6, SIDT1, NFAT5, PIGN, AIFM2, TYSND1, CDH7, FANK1, SSBP2, SEPTIN5, OXR1, CYYR1, DNMT3B, BBX, OR13C4, USF1, SIRT2, SEMA3A, ISY1, ANTXR2, SCN3A, SRA1, GNA15, ZNF354B, PEBP4, HTR7, APLP2, IL17A, RPP30, OR2V1, DTD2, SLC35F3, MYO1F, SLC9A8, ADGRB3, METTL8, SLC38A11, F5, SLAMF1, CREG2, GDAP1, RNF187, GRIN2B, TPK1, ATP2B2, PTPA, CSMD3, MC4R, KIF13B, SAR1A, CMAS, HRK, ICMT, TLK1, DCTN5, GAD1, GPR35, GNA14, CCDC91, SENP6, DLX2, TFDP1, TLE3, NEUROD1, MUSK, CRYBB3, IFNL1, RESF1, SPON1, ERN2, NT5DC3, NCLN, NLRP3, ANKHD1, MYOM1, AGMO, BRPF1, RINL, DEDD, ADAMTS2, SLC9A9, RASA3, OR13C8, EGR3, WNT3A, DMXL2, SLC12A8, GLI2, ABCC9, LTBP4, WEE1, SLC41A3, EDC4, AKIRIN1, PCSK5, BTNL9, HEATR5A, THAP11, USP30, SELP, KLHDC9, CD84, NCR1, TECPR1, ALDH1L1, TTLL3, ADM, KIF1A, SCLT1, RANBP1, PSTPIP2, CUL4A, NEBL, GRK1, KYAT1, SARDH, ERC2, OLR1, CA10, ADAMTS8, SARS2, NOL9, ITGA4, TSPAN13, KCNQ4, COPG1, ARHGAP15, SLC35A4, SYN2, GPR153, GGCX, SPATA2, F11R, ITGA9, AJAP1, ITIH4, OBSCN, TEX36, ZNF354C, TBC1D13, SEMA3G, EPHA6, SESTD1, DNAI7, SVEP1, ARHGEF28, MAPKAP1, INPP4A, SGTA, TMEM135, JAM3, NKAIN2, H2AC25, TRIM11, NOL4, IRX2, KCNS2, ZDHHC8, METAP1D, LYPD8, AFAP1L2, SLC9D1, CHD5, CFAP299, VCAN, CHODL, NDUFA10, ECH1, PAQR5, LRP6, ATP2B4, PDE1A, KIAA1549L, PAK1, MAP3K7, SCG3, DHRS4, TBC1D30, MCM4, NPHP4, ETV6, IGFBPL1, TBL1XR1, NFKBIB, TADA3, TNK2, PTP4A1, TTC6, ZNF879, CLEC7A, CCSER1, ZNF804A, BCAT1, PITPNB, SH3BP5L, ADAMTS15, CUBN, KAT6B, LMTK2, TBXA2R, MIGA2, KCNAB2, OR2T1, ST14, AGR2, IRX1, MRPL55, OTX2, NEK4, ACOT7, NUTF2, GZMK, ENDOG, PTCHD3, PLEKHG5, FGF10, CDH24, SBF2, SLC4A9, SWAP70, SH3BP5, GRIK3, PFDN2, PTBP3, TBC1D19, LGALS4, CALCR, HRH2, CDC16, MAP4K1, NFKBIZ, MEOX2, SLC17A5, PRAM1, NEDD4, RFX8, GLIS3, MN1, LAMP1, SLC25A21, CCDC198, LMX1B, IFT74, RIMS3, HMBOX1, BBS2, LRMDA, ALDH1B1, KIF23, ADAM12, SH3PXD2A, SMAP2, EPHB1, RAB43, FBXO17, CDK14, ASTN2, ANKRD1, EPAS1, FBXO11, NR6A1, BMP2K, GNG7, TRIM17, ATP4B, GPHB5, SMAD6, ACTN4, MICAL3, MFSD2A, IGSF9B, ANO3, DNAH1, CEBPB, SP5, FSTL5, FOXA1, ARF6, DOLK, ATG10, GHRL, PGBD2, RNF150, PLAAT1, REEP1, SHB, TSTD1, LAMA5, CHL1, TAS1R1, CCDC60, SFMBT1, MRPL36, INTS9, RC3H2, HES3, PAQR3, HNRNPM, NPAS3, CPNE9, GLI3, LPCAT1, MAPRE1, ANAPC5, CKMT2, SMYD1, SOX5, STIMATE, LHFPL4, CRAT, NIPSNAP3A, PHYHD1, SCN4A, ZBTB44, TTLL11, TMEM132D, HEG1, FABP1, MYO6, DGCR8, CABLES2, CLEC1A, ANO4, PHF7, PIP5K1C, GRK3, GORASP2, CHP2, ITFG1, MRPS22, RNFT2, ERP44, SMYD3, PIBF1, CELF5, GP9, ADGRD2, THNSL2, PPP2R2B, CAPN10, ARHGAP30, LRIG1, HNF4G, CBLN2, FZD4, PRDM16, SLC25A12, IRAK2, RXFP2, PLK1, PDE8A, ADAMTS16, METTL6, MIPOL1, SEC13, DCAF17, EXTL3, TRIM7, LRRC19, FBXL17, RYR1, PTPN22, RNF207, PPP2R5E, SLC24A3, BTD, VPS13B, SENP1, MAT2A, COX6C, VPS13A, FCAR, CLEC14A, NISCH, SPOUT1, VAV2, UNG

Column: 40104_2024_1053_MOESM2_ESM.xlsx-Table_S5-Unnamed_6
Genes (181): SLC8A2, GGPS1, SOX14, DHX9, BTBD9, KLHL18, ASB15, PODNL1, WDR53, YJU2B, KDM4C, WASL, MDN1, IPMK, MRO, DYM, CPA1, BRME1, FBXL2, ANXA7, SLCO1C1, IRAK3, C4orf51, ME1, ADD1, ECE1, TRPC1, TMEM33, MLANA, GLDC, NKAIN3, MORC1, COPG2, RFX1, PTPN11, MAB21L2, SLC30A9, GGH, CENPW, RLN3, NRBF2, TMEM212, BACH2, CPA4, SMAD1, TPD52L3, GTF3C6, AMD1, ZNF24, KCNQ2, ANKRD6, PPP5C, MKLN1, CYP7B1, DLGAP5, SPOCK1, ZNF462, MON2, INO80, ERICH6, GRIK2, FBXO8, NUDT6, DNAJC14, DPP9, PGLYRP1, RANBP6, OTUD4, ELSPBP1, BNC2, SLC1A5, MAPRE2, ZNF396, CCDC61, MMP19, MSS51, SMARCC1, HIF3A, LEMD3, RWDD2A, GSTA1, TLL1, RPF2, SEMA6D, IL33, JMJD1C, REEP3, LMOD2, SH3D19, KCNMA1, DOP1A, TMEM14A, TRIM33, CEP41, UHRF2, SLC4A4, MDGA2, CFAP70, LRBA, C19orf67, DHX30, DLG1, SULT2A1, CEP44, PTPN23, ARHGAP35, PAQR9, RAX2, HYAL4, USP15, ELL2, BRD10, CHRNA4, UBE2D1, AFG2A, ABAT, C2orf42, PALM3, HHIP, IL27RA, KPTN, NANOS3, NAALADL2, UBP1, ARHGEF3, APC, NAPA, LCORL, CPA2, INPP4B, HECTD4, TMCO4, PLD1, KCNH5, CNOT2, BSPH1, MMAA, DCAF15, DLGAP3, UBE3D, LIN9, RNF186, BCKDHB, SSMEM1, PGM3, RNF150, INO80C, TMEM209, ABCE1, SPRY1, FBXO34, MATK, MSRB3, FNDC3B, CRX, FBXO45, TIA1, EIF4G3, ZSWIM4, ODR4, MLLT3, SRD5A2, ZFR2, ACTR10, SHCBP1L, ERC2, SNX13, SLC13A1, KIF9, IQCM, CSPG5, PPP3CB, AP2S1, STIM2, WIF1, NOVA1, CC2D1A, ZFHX4, RPL6, PDE3A, NCAPG

Column: 40104_2024_1053_MOESM2_ESM.xlsx-Table_S6-Unnamed_6
Genes (232): BNC2, TMEM212, SLC8A2, C2orf42, SH3D19, SULT2A1, BCKDHB, DERA, MMP19, PTPN23, DYM, ACTR10, CNBD1, SEMA6D, NRBF2, KLHL18, LCORL, ANAPC10, SHCBP1L, RFX1, HECTD4, DLG1, EIF4G3, TBCE, C4orf51, CPA4, ZFR2, NCAPG, CC2D1A, LEMD3, TLL1, WASL, ECE1, IL27RA, ZNF396, IQCM, LYRM2, KCNMA1, ASB15, MMAA, UBXN6, DPPA2, PGM3, SPOCK1, NKAIN3, COBLL1, ELL2, ME1, LYL1, RALYL, ABAT, AFG2A, ANKRD24, DHX9, AP2S1, TMEM14A, TIA1, BRD10, SNX13, INO80C, IRAK3, UBE2D1, ZSWIM4, TMEM209, FBXL2, PPP5C, STIM2, DOP1A, MEIS1, STRN4, UBP1, NANOS3, UBE3D, PYM1, RWDD2A, C19orf67, PLD1, PTGIR, HIF3A, ANKRD6, SLC30A9, IFNA1, FAM13C, CEP44, IGF1, GRIK2, PRKD2, STX10, IPMK, RPF2, CEP41, SSMEM1, FKRP, OTUD4, PCOLCE2, NAALADL2, MSS51, INO80, NOVA1, SPRY1, FBXO8, PALM3, CYP7B1, STAG1, PCBP2, ARHGEF3, FBXO45, MKLN1, NAPA, LIN9, SLCO1C1, TRPC1, ZFHX4, CPA2, WDR53, BACH2, KCNQ2, CACNA1A, NFIX, ADD1, ORMDL2, RANBP6, RPL6, CCDC39, MDN1, DLGAP3, DGKA, GTF3C6, PPP3CB, CFAP70, SLC1A5, SCAP, KCNH5, PAQR9, GLDC, SIRT6, CALM3, ELP6, INPP4B, SH3GL1, NUDT6, CNOT2, CCDC8, TRIM33, RLN3, ERICH6, TPD52L3, RNF150, SMARCC1, SMAD1, CHRNA4, CDK2, PODNL1, GGPS1, CRX, CHAF1A, ARHGAP35, ELSPBP1, USP15, CPA1, PMEL, YJU2B, IER2, MGRN1, GGH, DNAJC14, CKAP5, MSRB3, MORC1, SARNP, UHRF2, ERC2, RPS3A, MAP3K12, PHYHIPL, RAPGEF4, HDGFL2, CSPG5, SRD5A2, CPA5, TMEM33, PGLYRP1, ANXA7, WIF1, MDGA2, LRBA, SOX14, KIF9, ZNF24, MON2, DPPA4, TMCO4, GALNT13, DPP9, CREB3L3, APC, ZNF462, FBXO34, EBI3, SLC4A4, PRR13, BTBD9, DCC, SH3GL2, JMJD1C, MIXL1, ABCE1, FNDC3B, IL33, TRMT1, MAB21L2, GNG8, PTPN11, BSPH1, REEP3, KDM4C, MLLT3, MRO, COPG2, SLC13A1, GSTA1, KPTN, MLANA, DACT3, RAB5B, HHIP, LMOD2, PDE3A, MAP2K2, CCDC61, DCAF15, DLGAP5

Column: 40104_2024_1053_MOESM2_ESM.xlsx-Table_S21-Unnamed_1
Genes (9): MEIS1, NFIC, TEAD4, NFIX, THAP1, SNAI2, MEIS3, MEIS2, NFIA
